Gene lists read by software from the paper's tables and supplementary files (Rummagene). Names were converted to human gene symbols, whatever the organism studied; row order is not kept.

Genes (564): GRN, SURF1, PSMB6, PPP1CC, S100A12, KLF12, NOL3, PABPN1, DDAH2, CFL1, UFC1, OSER1, NHERF2, KHSRP, EHD1, HDAC2, VASN, DUOXA2, APOD, RARA, PSAT1, PIM3, PGD, BCL6, RASGEF1B, GJA1, SWAP70, MICALL1, USP19, PTGR3, PRLR, IL36RN, PPARD, RPS18, EFNA1, BIN3, RPL13A, HIBCH, SUCLG1, PRDM1, FDPS, CLCN2, FLOT2, RNF170, SDR42E1, ATL3, G6PD, MAT2A, RSRC2, ALDH3A2, CDC42BPG, DTX2, TMEM50B, NHERF1, PPP1R10, YME1L1, PPIF, ASB2, PTMA, GJB2, SPTLC2, S100A11, DHRS7, NAPA, KRT14, SDHD, SAMD4B, ACTR2, CCNL1, IGFBP2, ZNF428, MIER1, RWDD1, CFD, PSMC6, PTPMT1, RHBDD1, SPINK5, TSPAN31, TXNL1, AHCYL2, KLF10, SEC24C, TLE5, ARG1, MT-ND5, CNTROB, PER1, HNRNPA0, UBE2D2, LRRFIP1, BCAS1, PTGER4, GLUL, PCK2, IVD, JOSD1, DYNLL1, C1GALT1, TXNDC11, VAMP8, ELF3, UBA3, KCNC4, NCLN, LYPD3, MAPK13, SMS, PDLIM2, ARRDC3, LPO, UQCC4, TAGLN, ANKRD9, CRNN, CDH3, TMEM259, ATP13A2, PRKCSH, SIGMAR1, AGPAT2, TOB2, RAPGEFL1, STX4, PLEKHA1, PGAM1, PKM, FYRD1, PSMA5, DEDD2, MTFR1, RRBP1, NARF, LMO1, H2AZ2, BHLHE40, TIMM10B, ZMYND19, BPNT2, GRK5, PBXIP1, ESRRA, LY6G6C, CDK9, PPOX, MYL9, NDRG1, WSB1, FADD, SDC1, HNRNPH1, MYL6, RPS19, CD63, FKBP1A, HADH, JARID2, IGFBP3, KLHDC3, KRT78, PRDX3, EDF1, SPARC, PRDX6, PRSS53, SNX3, SERPINB13, CEBPZ, MT-CO3, FXYD6, METAP2, ATP5PF, GAL3ST2, SACK1G, H2BC21, PRSS35, CAPN1, ATP5PD, NDUFB9, MT-CO2, ATP6V1B1, NEDD9, ARPC2, PSMD6, GNB1, STK24, SRP14, CSKMT, PSMB5, WNT5A, CYB5R1, PDAP1, FAM131C, TMEM45B, TXN, WFDC5, ANKRD22, CHMP4B, RASSF1, MCL1, LBP, MAOB, CLTB, CXCL16, PRICKLE3, BMP1, MRPL38, RIGI, TMEM79, SLC25A33, TUBA4A, CDC37, CRYBG2, TGM2, PSMB7, MT-ATP8, SH2D4A, PDK3, C1orf116, ATP5IF1, ZDHHC3, COL1A1, FAM50A, CHST4, FAM43A, UBE2N, ACTG1, MMP2, KRT5, VIM, SRRT, IFNLR1, CXXC5, MAPK6, CDC34, ACTN4, CTBP1, NFIL3, CCT8, PPP2CA, TCEAL8, TTC38, UBAP1, ECHDC1, HINT3, FUT4, ORMDL3, HS6ST1, SLCO4A1, MT-CYB, PTBP1, BST1, OSGIN1, CSRP1, TMPRSS11D, EIF4A1, HBEGF, IL22RA1, PFKFB4, EIF5A, ELOVL1, OVOL1, LPAR6, LSM12, TPI1, ATP6V1D, COPRS, ETF1, DRAP1, NIBAN2, ATP5MF, SNRNP25, IL17RC, MACROD1, ID1, SIAH2, MPRIP, MALL, PRDX1, PAPSS2, TRABD, IGLL1, CSNK2B, AKAP8L, ODC1, CFB, EEIG1, JCHAIN, SENP2, RHOD, HIF1A, SAMM50, STRN3, MFAP4, TIAL1, INSIG1, PIN4, EGR2, RAB24, KLF3, HPRT1, BLCAP, ZNF185, EDEM2, PLIN3, PIP4K2C, KRT17, SYTL1, COL6A2, MESD, UBE2Q2, CLIC1, EIF2S1, CKB, EHF, RAB5A, MAFF, KCNK6, EIF2S2, SUGT1, ARRDC4, RGS1, AKIRIN2, SQLE, MRTFB, MKNK2, CLDN7, CSTB, TICAM1, DSC2, APBA3, SLC30A1, AEBP2, B4GALT4, SHKBP1, BNIP3, MAOA, SOCS3, PA2G4, SERF1A, ASAH1, DNAJB6, ZNF384, DDX21, SDHC, SFN, BTBD6, BNIP3L, ATP5MC2, ATP6V1F, CCT5, MSMO1, EPCAM, LMNA, ENTPD5, EFHD2, ABHD17C, TNFRSF1A, BAG3, SLC20A1, TACSTD2, DNAJA2, MYO1B, APP, EPS8L1, HRAS, CYP1B1, BICDL2, NIFK, ARF4, PTGES3, RRP12, RAB18, ASCC2, NFE2L2, LETM1, PHLDB3, TAF10, DDX39A, MT-ND2, SUCO, JMJD6, DSTN, PTPRCAP, VMP1, EEF1A1, PLA2G3, UBE2V2, SLC6A8, COL3A1, CCAR2, PLPP3, PTP4A2, UQCRB, WDR83, SIRT7, LIFR, SERTAD3, CAMSAP3, PHF5A, PLA2G4F, DAZAP1, TIPARP, DHTKD1, LYPD6, UTP3, HK1, GRINA, SUGP2, TMPO, DSP, SEC11C, PTPRF, IGFBP6, UBL3, PGRMC2, CXXC1, MIX23, ANXA4, HSPB8, ERO1A, CHID1, CTSK, SERTM1, NOC2L, TSTD1, BCL3, SPTSSB, RBM39, ZNF276, HSPD1, SUSD2, RPS14, ARFIP2, NYAP2, NDUFB3, ABLIM1, KRT15, ETS2, SCNN1A, PTK6, MSRA, CLDN1, PPP1R37, CS, GPBP1, LYPD2, EIF4E, IL4R, SH3BGRL2, CYCS, TPM4, GNB2, GLRX2, ABCF1, SLC25A1, TUBB6, ACAA1, MT-ND4, COPS6, PERP, CTTNBP2, METRNL, MPZL2, MT-ND4L, BRMS1, PARVA, MRPL12, YWHAG, SNRPG, ATP6V1E1, ZWILCH, UBE2J2, CCN1, LDB1, PTPN1, MVP, PNKD, EGLN3, RAB21, CARHSP1, MT-ATP6, SLC25A5, IER2, ARPC5L, AGPS, ATP6V0D1, VASP, TMEM97, NCK1, PLEKHH3, MTRFR, LGALSL, ATG101, PKP4, QSOX1, TUBB4B, SNRPN, SAT1, PLEKHN1, BNIPL, NHP2, CYP51A1, GJB6, RASSF5, SLC25A21, COQ9, NDUFA1, CPTP, PRELID1, CTNNBIP1, ZNF385A, ATP1A1, SLC10A6, AKAP1, DESI1, ZNF598, SIRAL2, RHOB, RHOC, INAVA, SLC25A36, ZYX, PLXNB1, CCL21, FUS, PPME1, PRPF38B, TMEM229B, PRXL2A, HSD17B12, GIPC1, UBP1, CLK1, ACTB, SERTAD1, SC5D, CDKN2D, KCTD11, GDI1, MT-CO1, PDE6A, TKT, ATP5PO, MYO6, EHBP1L1, CHP1, SLC5A6, DDX5, NOLC1, SMAD6, RPSA, CDKN1A, SKP1, UBALD2, TENT5B, NDUFA6, SSH3, TGM5, CYP26A1, DES, FAM3B, HOMER2, PI3
Column: 41598_2018_37397_MOESM14_ESM.xlsx-EDGER_D0_VS_D7_WO_B29-gene_short_name
Caption: Dataset S6-(2)

Genes (799): MUC1, ARHGEF19, SACK1C, TOMM40, SCNN1A, CDKN2B, ESRP1, MCL1, DDX39A, NR4A1, RNF41, NDFIP1, PLCG1, UBQLN4, RBM5, CS, PKM, RPS3, RPL30, PRELP, RPLP1, BTG2, CTSK, ECHDC1, SLC25A29, ACTB, RPL10, GPS2, ANP32A, TTLL10, ACTN4, PSORS1C2, ITPKC, SUSD6, ADISSP, ATP6V0D1, PPP1R2, BCAP29, SMIM12, JCHAIN, PPP1R15B, MT-ND5, GNAI2, HSPA1A, EVA1B, NHP2, IGFBP4, ZC3H12A, SEC11C, USP14, ARRDC3, ELOVL1, NDUFA1, CYP26A1, GNB1, VASN, LDB1, BPNT2, LETM1, ASCC2, APEX1, HSPA9, SDHD, ZMPSTE24, SERTAD3, ID2, MTA2, MAT2A, UBE2N, CKB, MPC1, MT-ND4L, CXCL14, GRINA, NADK, SBF1, RPL27A, CENPV, HSD11B2, APCDD1, EGFR, FUCA2, RPS18, LASP1, WSB1, RWDD1, MCRIP2, UBE2J2, RARA, DNAJB6, PTGES3, TMEM63B, CHP2, ETS1, GTF2E2, GALNT1, MAOB, CLDN4, ZNF276, PSMB1, GIPC1, PSMD7, WDR6, C1QC, S100A12, RPS17, B4GALT4, AEN, TACSTD2, NCK1, GSTA1, PFKFB4, SON, LAS1L, CXCL16, PPM1G, PTGER4, HSPD1, EDN1, EEF1A1, PTBP1, MEGF9, SH3BP1, IMP4, CD3E, CLCN2, PIM3, MRPL27, SERPINF2, HMGN1, PLAUR, FAM43A, USP5, SLC4A2, BAAT, ZNF598, CCT8, TAGLN2, PDLIM3, AHCY, HIF1A, ULBP3, CTNNBIP1, CLDN5, EIF4A1, NXF1, TENT5B, MOCS3, LYPD5, NIP7, SAP30, SQSTM1, CCND2, SLC20A1, TTR, SRSF4, TMED2, PHLDA1, RAP1A, RHOD, ANXA6, ATP6V1C2, CSRP1, SIRT6, NUCLEOLIN, LAT, ARPC5L, RIC8A, GLUL, CDK9, VHL, SCRN1, PTP4A2, EGLN3, SLC35A4, RUNX3, YME1L1, HCCS, PDF, PEDS1, BCL3, CSAD, TMEM125, DEDD2, C8G, MT-ATP6, CFL1, EMP1, LUC7L3, ID1, EBP, EIF4E, CSRNP1, DUOXA2, POMC, ZFP36, RPS27, CLK1, CLDN1, DSC2, ATP5ME, DAZAP1, TUBA4A, OAF, NFE2L2, HK1, UPK3B, MAFG, AVPI1, NOP56, PPP1R37, GPR3, GDI1, UNC45A, DYRK3, RAP2B, MYO1C, MT-CO1, GPR39, RSRC2, GNB2, UBE2V2, TALDO1, SOX15, NDUFS3, NME4, RPL10A, SLC31A1, TRAM1, CRYBG2, MPDU1, IL1A, EIF5A, CHID1, ZFP36L1, LENG8, METRNL, KCNK6, CYB5B, GET3, DALRD3, TAF10, MARS2, ETF1, CCT5, EVL, TUBB, MRPL2, SLCO4A1, C11orf24, DSP, SIRAL2, ARPC2, TMEM88, LGALS3, CLU, MYC, TPT1, CCL5, RASL11A, CSNK1G2, CDC37, DESI1, PSMA7, NAB2, ACAA2, SUGP2, DKK3, FSCN1, SOCS3, MT1E, TMPO, EIF3E, UQCRC1, PROCR, HMSD, CUX1, RPS13, CMBL, FKBP4, IL20RB, MFAP4, DDRGK1, RPS19, AKIRIN2, TP63, MAP4K4, SUGT1, RPL34, TXNDC11, GTF2A2, GSK3B, COPRS, PRRC2C, ACADVL, RYBP, SSB, HKDC1, CCDC106, EHF, CHI3L2, ADORA2B, IMPA2, CTSS, ZNF575, BLVRB, HOXC5, TMPRSS4, MID1IP1, PLTP, IGFBP5, PLIN3, CHKA, IGFBP3, MMP2, TECR, IL22RA1, CSTB, GRN, RPS28, RCL1, FBP1, SLC37A3, SLC30A1, IGLL1, ACSL3, MT-CYB, GSTM4, EGR1, MAOA, BCCIP, SERPINB4, IL36R, MAFB, GRK5, RUVBL2, FAM219B, UBA3, NOTCH3, KRT15, DTX2, SPTBN1, NHERF2, POLD2, WNT5A, FAM131C, RPL21, TRIP10, RIGI, VASP, STUB1, CYP1A1, SUPT5H, DUOX2, IARS2, ADAM15, ACTR2, PLEKHH3, THBS4, PSME3IP1, MRPL38, SFT2D2, ZBTB7B, GJB3, VMP1, TMEM79, MYH9, CANT1, DTYMK, TRIB1, PMVK, HNRNPH1, IER2, CAMSAP3, EHD1, BYSL, KHSRP, MT-ND2, STK17B, DUOXA1, RPL7, MAP3K8, ITM2B, DDX5, PUM3, ZNF217, TUBB6, NFYB, CIAO2B, TMPRSS11A, ODC1, KBTBD2, DDX46, H1-0, GSTM3, SUSD2, BNIP3L, KLF3, TMEM43, MFHAS1, TNFSF9, AKIRIN1, EEIG1, ELMOD3, PRLR, TSPYL1, RPL24, TP53I11, SSH3, LYPD2, ZNF385A, COX20, BECN1, PAFAH2, PDXP, ICAM1, RHOB, IFT22, BHLHE40, IK, DHRS7, DUSP7, AMIGO3, PRELID1, WDR1, SUCLA2, KRT17, SLC25A5, BRMS1, ANKRD9, DDX39B, PPP1CC, FBLN1, RPL13A, FOS, PNP, PHF13, COLEC12, LARP7, BET1, NQO1, RPL32, LPCAT1, SRSF2, DUSP1, ITPRIP, NAPA, CTSA, TOB1, NCOR1, RPL4, RACK1, DAB2IP, DRC12, MIF, KLHDC4, OSGIN1, SEMA4B, FOSL1, RNF126, PAQR3, ATP6V1B1, TRABD, LRRC3B, IL17RC, ARHGDIA, RCC2, UQCRB, ECM1, PTPRF, PSMD14, BLOC1S2, ARGLU1, CD63, ANXA1, PPP1R15A, CCND1, DUSP6, CDC42EP1, DUSP3, MESD, CDKN1A, SNRPG, SSU72, FADD, MAPK1, BCL10, CCT2, DDX17, RER1, SPCS1, BMP2, SFRP1, RPS23, WBP2, ORMDL3, KLC1, TJP3, NHERF1, ATP6V0A1, CTCF, PRDM1, LMBR1, RHOC, CRKL, SLC6A4, APOD, AQP6, BCO2, ALDOA, SYNGR2, PPM1L, PPP2R2A, RASGEF1B, CYCS, ZMIZ1, COQ2, SLC29A1, TPM4, LGALSL, TGM5, UBXN1, TOMM20, RND3, BSPRY, PPP1R18, SFN, CA3, ACAP3, PARVA, ZSWIM4, INO80B, SLC25A37, SLC35G2, AOX1, ARPC4, NOP2, SLC26A2, PFN1, POLE4, RPL38, PPP2R5C, RPL29, RPS5, GSR, KLF10, ROMO1, SRSF10, SLC67A1, GFRA2, PKP4, GTPBP4, TXN2, FYRD1, DARS1, CLDN7, CDC42BPG, SAT1, MDH2, MICALL1, IL36RN, SNRNP25, EME2, CLIC1, MRPL12, SLC25A3, SQOR, PLK2, MYL6, EDF1, C1orf116, HRAS, SLC25A25, TMX3, COL1A1, SDC4, FBXL3, MPZL2, A2ML1, SIRT7, RPS14, NOC2L, BAHD1, HBEGF, BAG3, CD3G, TIPARP, DGCR6L, PPP6R2, KLF4, TPRG1L, EEF1B2, BCL6, HSPB8, TRA2B, ATOX1, RNF220, JUP, PLCXD2, MLF2, RPS27A, TPI1, CTTNBP2, EIF4EBP1, EFHD2, OVOL1, MCM6, HNRNPA1, EGR2, CCNL1, ETS2, ILF2, JAG2, ECHDC3, AMFR, NUDT22, ACTG1, WIPI2, SERPINE2, EGR3, POSTN, EPHA2, PIP, SC5D, TUBB4B, RPL37A, PDE7A, PCNP, ERRFI1, HNRNPDL, FOXK2, THOP1, RMDN3, GADD45A, BPNT1, YWHAG, PSMB2, YIPF3, SIAH2, NFIL3, ATP1B1, HSPA8, SLC35C1, SLURP1, RETREG3, ATP5PF, JUNB, TSKS, CANX, PRICKLE3, TXNL4A, IGFBP6, TICAM1, CDC34, ISCA1, SACK1G, TUBG1, ZYX, EPM2AIP1, TNPO2, RPL5, SNRNP48, PHLDB3, IQGAP1, RGS1, CLTB, ZMYND19, PPIF, CD44, CNOT12, TGM3, FAM32A, PER1, PPP1CB, F2RL1, ATP1A1, PTGS1, SNX3, CTXN1, CYP51A1, FKBP1A, SLC25A12, RPS3A, ATG3, TIAL1, REX1BD, FUS, PABPN1, IFNLR1, C3, CD99, MT-ND4, SNRPD1, MFSD2A, CBX4, OSER1, TMED7, PTMA, RNF121, PGRMC2, SRSF5, RPS11, SHKBP1, RPN1, PITPNA, NUDC, SQLE, SLC4A5, TIMM10B, NYAP2, CAB39, ZDHHC1, TMEM161A, R3HDM4, ATP6V1F, ATXN2, RTL8C, BCAM, PPOX, DHRS12, GSTP1, KRT14, LPAR6, SPG7, FABP4, SDC1, RAB21, SLC25A33, DGKA, JMJD6, UFD1, HDAC2, ENTPD5, RPL14, MNMIP1, NOLC1, UTP3, AREG, OVOL2, SORT1, PHF12, LMNA, IDH3A, SNRNP70, UBALD2, NIBAN2, BAG1, TMPRSS13, CSNK2B, EFNB1, RPL19, ADAMTSL4, MRPL55, KXD1, PLA2G3, PSMG1, IGFLR1, CRYL1, CD74, SLC25A1, COPS6, WDR83, DCN, SLC16A1, MBD2, NOCT, C1S, BMP1, PHF5A, GLRX3, SERPINB5, KBTBD4, IGFBP2, MKNK2, ANKRD39, SCO1, PGAP6, IER3, JUN, ARL6IP1, ABCF2, ABCC3, NXT1, NDUFA9, COX6C, TM4SF1, SHMT2, PRDX6, MVP, FDFT1, TOB2, TSKU, AKAP1, C2CD2L, PLEKHG6, TNFRSF12A, ZDHHC18, RPS6, RPL39
Column: 41598_2018_37397_MOESM14_ESM.xlsx-EDGER_D0_VS_D14-gene_short_name
Caption: Dataset S6-(2)

Genes (1251): HNRNPA3, RNASEH2C, STK25, ETS2, CSNK2A1, MROH6, ESPL1, RAP2B, NUFIP2, APOD, TARDBP, HINT1, RPL29, AP3D1, RTN2, OSTF1, BRMS1, KRT5, PSMB1, RBM8A, SLC25A33, XIAP, PTDSS1, POLR2G, BUB1B, NCOR1, ARHGEF1, TMEM185A, DONSON, RPP14, JTB, CD109, PLD3, FABP5, RFK, OAF, BUD23, RBKS, LYPD3, ZNF32, AMFR, NR4A1, BICDL2, DESI2, CPEB2, COPS4, H2AZ2, BSPRY, TLN1, ACTB, MRPL50, LAPTM4A, MINDY1, MACF1, MISP, TNP2, GPT2, YPEL3, TAF15, SKA2, CTDSP2, TXNL1, MBNL1, CENPO, BTG2, KCMF1, IGIP, CRYAB, PIN4, CSAD, MYO5A, FZD8, KRT14, TMEM229B, EMC6, BCL10, CTNNBIP1, TPM4, NCK1, RPL36A, LIPN, JAG2, PHB1, ZNF428, BMP2, COX7C, BAIAP2, CYB561D2, DNAJB6, MTCH1, CDKN2A, ARHGAP1, CD81, LSM4, UBQLN1, CENPM, KHSRP, MYO1D, PARPBP, PSMB10, AAMP, MTHFD1, SLC25A11, TIPRL, SLC16A1, PRRC2C, NEDD8, NDUFS3, RUFY1, THYN1, ATXN2L, SELENOK, MBNL2, RPL28, ATP5ME, ATP6V1B1, ZDHHC7, BNIP3, RPL24, FOSL1, MTRF1L, LDHB, ANKRD9, H2AX, B4GALT5, MFSD2A, PHLDA1, SIVA1, TOR1AIP2, DHRS7, NECAP1, UNC119B, AKIRIN1, NCMAP, CAT, DDB1, GCLM, IL1B, DUSP6, IL36A, MXD3, GNB1L, CUL4A, MBLAC1, TROAP, CCT8, SERPINB5, TMEM204, OAZ2, DARS1, GCHFR, RSRC2, WSB1, ARPC2, SVBP, C9orf40, ZNF410, B3GALT4, SND1, COX7B, COL16A1, HERPUD1, DYNLL2, MAGEF1, EFTUD2, PITPNA, GNB1, CCDC51, CUTA, CD164, PKM, CLPTM1, SLCO4A1, ZBTB7B, WHAMM, NABP1, MT-ND5, HCST, PYGB, NAA38, CDPF1, HNRNPH1, FNBP1, AREG, RHNO1, STX4, GAPDH, PRELID3B, PRDX3, S100A14, IL17RA, INSIG1, PLAC8, EMC3, COA3, POLR1F, SRP14, IER3, AIFM1, EVI5L, DAPL1, MAOA, ZRANB2, KLF4, ZNF316, MND1, LGALS1, AKAP8L, RPS16, CLDN4, WDR47, KRT80, RPS12, TM4SF18, PLIN2, N4BP1, SLC39A8, RNF170, ARHGEF10L, RIT1, PICALM, SNX8, KIFC1, CDCA8, RPA3, KDR, SUGT1, FAM174A, PSMD2, CDK17, SORD, IGF2, GPR39, RIPK4, ABCB6, ITGB4, FRRS1, WAC, EHD2, RPL15, HSPA1A, IMP3, MAFB, MRPS23, POLE4, U2SURP, CKAP2, EHD1, HNRNPA1, AMPD2, IGFBP3, ARFRP1, PPP2R5C, SAE1, CDC42EP4, ARL5A, ARID4A, NAXD, ARL6IP5, NUDT1, PDIA6, DLG2, DECR1, EMP2, SERPINB2, CENPF, ATP5PD, PNRC1, ID2, TIMP1, POLR2D, GALM, KIAA0232, DCTN4, KLF10, UNC45A, TIPARP, SULT1B1, TNC, POF1B, CCN1, PGS1, PAQR6, PCLAF, IGFBP2, CHP1, DEDD, TMEM165, EIF3A, NABP2, MAP4, TRPM4, ETFDH, ADISSP, RNF208, ZC3H11A, RAB5A, DUSP12, ELF5, ATP1B3, SEMA3B, HSPB1, HMGN5, LPCAT3, ECHDC3, RNF11, NUDT8, NCAPH, CYB5R3, KRT78, ZNHIT3, GSR, RAB1A, NASP, ATP5MK, PEBP1, CNIH1, KREMEN1, SIAH2, S100A4, IK, EYA3, ZC3HAV1, BNIP3L, ARAF, TRPV4, IER2, CFL1, LAPTM5, VPS26A, ABHD3, BICD2, ATP6V1H, TICAM1, LEPROT, IFI27, FGFBP1, CENPT, COQ10B, ZNF185, LONP2, PAPSS2, BMP1, ATP5MF, UBALD2, TPX2, NDUFB3, SUPT6H, TTLL12, BCL2L12, ATP5PF, RPS15A, SERINC1, PAM, VPS51, RNASEH2A, ITPRIP, HSPA8, ADRM1, CDC42, LGALS9, GPBP1, S100A12, AP2A2, GGCT, ISOC2, TGM5, PLPP3, ATIC, ITSN2, BAP1, G6PD, MTERF1, ABHD8, CST6, KCNK5, RANBP6, SNX33, EEF1B2, RAB14, HOXC6, MAGT1, ARG1, SHD, AKR1A1, TACC3, NDUFA12, PSMD11, NUDCD2, OCIAD1, ANP32B, TMEM222, CDC20, ATP5F1A, TEAD1, RETREG3, ARRDC4, TMA16, LXN, DLST, NAA20, BRI3, CHTF8, ITPRID2, CDK5RAP2, PGF, BEST2, PTHLH, F2RL1, MYH9, PHF13, AKIRIN2, TMED5, PNP, KMT5A, HTRA1, H2BC21, TPM2, SRSF5, ALYREF, YBX1, CDKN2B, PUM2, NDUFB1, CKAP2L, PGM2, TMSB4X, ABHD4, AK2, EEF1G, UQCRH, B9D1, ASCC2, CRCT1, SUMO2, VSIG10, PSMG1, SELENOS, ARF4, PKP1, UGT1A1, UQCC3, SPTAN1, PYM1, BCL3, MAGIX, THAP11, CYP51A1, GAMT, CDK5, CDC45, PAFAH1B1, TRIM65, SELENOT, ST6GALNAC2, NDFIP1, RYBP, ALAS1, PLCXD2, B3GNT6, ICAM2, MAPKAPK3, CTSC, EXOSC4, TERF2, TAP1, GRTP1, ATP6V1D, DUSP1, COPE, TK1, STX16, NUPR2, AMDHD2, ATP5MC2, GAPVD1, PTBP1, ARF6, H1-0, ATP6AP2, ANXA2, BST1, AGRN, NDUFV1, USP12, CA1, RBX1, WFS1, DSC2, ANKRD24, MIDN, VHL, PPP1R15A, ANAPC16, TSPO, SLC44A1, ECM1, ECT2, EIF4B, RNASEK, EIF4EBP2, COL6A2, HYI, HJURP, ANLN, ESRRA, JMJD6, BIRC5, HACD1, SEMA4C, PPP1R15B, CLN8, OSBPL5, NDUFC1, RHBDL1, FBXO15, PLA2G4E, HYAL2, TMEM147, KIF20A, PIM1, EGR1, PRPS1, CSRNP1, WEE1, TFIP11, KPNA2, TRIP12, CA12, SPECC1, UQCC2, RPLP2, DAZAP1, GABBR2, RPS14, LMNB2, PTTG1, TUBB2B, BACE2, RAB21, SERINC5, COX6B1, THRAP3, COX7A2, SNRPD1, MAFF, BTF3L4, MPZL2, ARMC10, CDC34, LYPD2, PERP, MRPL23, TRAPPC6A, FBXO11, CASKIN2, PIM3, MAP3K7, CMC4, DNAJC3, COPZ1, MCM7, RNF5, LDB1, CWC25, DCAF16, STAT3, ASPM, MTF1, YWHAH, AKAP1, HAUS7, MEGF9, DYNC1I2, MGST2, TXNDC11, ZNF385A, POP5, IRF3, FOXP1, TLR5, DLG1, DUSP7, STT3B, SRP54, FXYD3, RPL9, ZFAND6, ARID4B, SKA3, SPTSSA, SDF2, DSP, ARL6IP1, STUB1, MYL9, SNRPA, PPP1R14D, NDUFA3, RPS10, HMGCL, ATP6V0A1, ZFAND2B, PSMG3, RPL10A, RAB10, CLDN1, WBP1L, PAIP1, RPS23, ATP5PO, PSAT1, ERO1A, UBA7, RPL26, GINS2, COL3A1, BAG5, PLOD1, WIPF2, TIMM10B, KBTBD2, CNTROB, LRRC14, TMEM79, GSTA1, RMI2, RACGAP1, CAV1, LGALS4, RPE, SPTSSB, DDX5, CPNE1, IFITM2, CYP1B1, SYNGR1, CLDND1, KRT17, KRT15, CMBL, SEC14L1, IP6K2, BUB3, IQGAP1, KLF5, SS18, UBXN1, RHEB, MT-CO1, PPP1CC, RAD21, ASB2, ITPA, REX1BD, TUFT1, CAPRIN1, ID1, TACC2, CUEDC1, ATP5MC3, ANTKMT, DLGAP5, ITGA6, DCTPP1, RNF215, RRM1, RPS28, PRDM1, PRSS27, CTSZ, H1-10, COX5A, TNFRSF10D, CD3D, PBK, KIF2C, MYADM, SYNE2, CDH3, ARHGEF16, ALDH6A1, ANKRD22, SLC9A3, LSM2, TUBB4B, SURF2, STMN1, PSMA5, CYYR1, SURF1, AEN, PKIA, TP63, PSPH, PRSS53, AURKA, RPS3A, SLC35E1, UQCRQ, PSME2, AFDN, SCD, MAGOHB, ODC1, RHOC, S100A5, SLC25A25, CHP2, PLEKHG3, BET1, BUD31, KRT23, FKBP2, LRRC3B, HNRNPDL, MICOS13, FECH, SETD5, SEC24C, YWHAE, CDCA3, ASS1, ITM2B, NKIRAS2, AIFM2, U2AF1, GIPC1, KATNBL1, REEP4, TMEM14C, RND3, RCN1, H2AC11, SFN, RPL39, SPTBN1, STX17, PGAM1, PRR13, RPL30, ATG7, TOP2A, TENT5C, XPC, RPS11, HBEGF, RTL8C, DDX39B, ELOB, IRF2, THEM6, TXNDC17, ZBED1, TAX1BP1, CDC42BPG, CAPG, DES, RPS27A, JUNB, TCF25, SAT1, SMUG1, RHBDD1, NDUFB9, NFE2L2, COL1A2, RCAN1, CDK1, CKS1B, GSTM2, AHCYL2, MICALL1, TNIP1, KIF22, KRT36, STT3A, CFDP1, TIMM8B, CNPY1, H1-3, FAM135A, DGCR2, NONO, NCOA4, NRDC, MCL1, HNRNPK, ANXA5, DERL2, KHDC4, REXO2, PABPN1, SAPCD2, PSMD9, LTBP4, CTBP2, SSRP1, MRPL12, CANX, COX16, RPS19, ACTG1, NUSAP1, ARL5B, DGCR8, MTPN, SERPINH1, SPAG5, LAPTM4B, INO80C, MRPL27, STK17B, TMED9, LRRC1, CCNB2, SDHA, AGPAT2, GLRX2, KIF11, MPC1, EIF4A2, C4orf33, CYP26A1, JCHAIN, NDUFC2, ITGB1BP1, CKS2, NUMB, NUMA1, SLC10A6, RPL14, TPI1, MAGI1, LYPD6, TIAL1, TUBA1B, RASSF10, CIAPIN1, LGALSL, LRRC28, SLC20A1, CFD, SMPDL3A, EGR3, PPP4R2, SMIM20, SRSF11, ISYNA1, TAF10, KIF15, PLK1, TMEM106B, B3GNT7, PSEN1, NOL10, RAN, CSKMT, STYK1, PPP1CB, FAH, ENSA, TMEM41B, RPL38, ZFP36, EPCAM, AKR1C4, LTB4R2, DEDD2, EXOSC9, CUL7, FAM219B, GSTM1, HMGB2, FBXW5, RUBCNL, NME4, KTN1, GSS, CDC25B, TMT1A, BHLHE40, ACAP3, A2ML1, EEF1D, MYD88, ERMP1, MYL6, SARNP, CLTB, TMEM164, TEN1, IL1R2, APMAP, GREM1, RPS27, PUS1, CRKL, HSP90B1, PSMC5, TOB1, LGALS3BP, TXLNG, ISY1, MFGE8, CDCA7, DCTN3, DDX6, PRC1, MYC, SRRM2, PCK2, FNDC10, CDKN3, RNF26, PCCA, GLUD1, MID1IP1, CCNF, SDHC, NME6, SLURP1, TRIB1, PACS1, TRA2A, IL20RB, CCNA2, HSBP1, ACTA2, RNASE4, CCDC47, WASL, INO80B, CSNK1A1, TST, SNRPE, KIF23, EP400, TMEM94, BCL2L13, CALR, SCP2, PCF11, HAVCR2, HSPB8, GPRC5A, PDK4, HPCAL1, EPM2AIP1, RAB7A, TRIM28, ACADSB, RALB, ATP6V1C2, TMEM192, HNRNPA2B1, KRT35, SPC24, GSN, RO60, POMC, BCAM, ATXN7, MEF2D, TIPE1, ERGIC3, IFITM5, EPHA2, BRD2, CEACAM19, SLC6A4, HINT3, ACTR10, BAG6, ZDHHC1, SLC5A8, TENT4B, UBE2C, ETHE1, HNRNPR, MPRIP, IQGAP3, SLIRP, NEK2, MIEF2, ALCAM, TBC1D15, HRAS, LDHA, FOSL2, PLEKHN1, PTGR3, SEL1L, TXNIP, GTF2A2, TKT, TMPRSS13, SLC75A1, H2AZ1, SNAI2, PRDX5, ARMC7, POFUT2, PPID, RHOD, S100A2, COL1A1, SLC67A1, CD9, AZGP1, SQOR, ENY2, UBL3, TLE5, OVOL2, ARPC4, SLC25A3, SACK1H, TMPRSS11D, HSP90AA1, OVOL1, TOB2, NCAPD2, TRAM1, RPL13A, JUN, PMF1, GLUL, TAPBP, ADCK2, ETF1, EZH2, SEMA4B, SPRR3, CAMK2D, PDCD10, NT5E, ZSCAN21, TCAF2, SFRP1, KLK9, ANKS1A, GUK1, EWSR1, DNAJC30, CAPN7, PAGR1, JUP, NACA, MAFG, HNRNPA0, ORC4, TUBB, TWIST2, THOC5, EPHA1, NDEL1, IRF6, WRNIP1, MRPL13, CAVIN3, CDC73, SLC9A2, ERBB3, MGST1, KRT6B, SRRT, NDRG1, CETN3, AKTIP, PXMP2, GTSE1, DLGAP1, HMMR, S100A8, CCT6A, NUDT21, SACK1D, CYP1A1, RPS13, CCDC9B, EHF, STX10, ZNF575, GOT2, ATP6V0B, RPL34, LAMP1, GRIP2, DNAJA1, MX1, NUP210L, ATF3, DDI2, OSGIN1, PEX6, CHD3, PAX9, EIF3M, PHGDH, AGGF1, OTUD6B, UFSP2, CYCS, SLC6A8, HNRNPUL2, EFNB1, PFDN5, SUV39H1, RPS18, YY1, LPO, WARS1, DESI1, FDPS, LRRFIP1, CXXC1, C1GALT1, CDK12, NSMCE4A, FXYD6, TPM3, FAM120B, COL5A2, MAP3K8, TGFBI, MUC1, EEF1AKMT1, QDPR, APPBP2, LMNA, CTNNB1, ZFP36L1, ARPC3, EGR2, IVL, ZYX, ACOT11, CDT1, ASCC3, KLF3, FCGRT, HNRNPAB, GNG5, BUB1, PPIF, FOSB, DNPH1, ACADS, CALML5, MCRIP2, PLAUR, SIRT6, FKBP4, INPP5A, BORA, SRSF2, RPL11, GSK3B, LSM8, PRDX2, TMEM160, NQO2, CPPED1, MIPEP, MKI67, HDHD5, YIF1B, CBFB, MKNK2, TRADD, MT1E, ENG, IRX3, RGS1, BCKDHA, ACER2, SLC39A13, JPT1, LY6D, TMEM33, MKRN1, TMEM45B, HNRNPF, TTC9, EIF4EBP3, GNS, CCNB1, FLT1, H1-2, MFAP4, PSMB8, IGFBP6, RAB18, NENF, PPP1R37, VLDLR, TMEM109, MAPK1, EIF1AX, RHOB, TPT1, ADORA2B, TJP3, HMGB1, PPP1R14B, ARHGAP23, ADAM15, PLVAP, HS3ST6, DDR1, SERBP1, MTCH2, KCTD2, ATL3, MYL6B, ENDOU, MRPS34, CORO1A, MRPL45, SERTAD3, OSER1, RPS29, SLC26A2, PSMD13, SIRAL2, CIRBP, ZNF750, DPP3, CENPN, PRKCSH, NET1, FMO5, ATP23, GSTM4, WLS, GATD1, CHID1, PIK3R2, RPS6, RARA, DBI, AK1, KRT19, FLNA, EIF1, CASP7, CLSTN1, RPUSD4, CLPTM1L, GJB6
Column: 41598_2018_37397_MOESM14_ESM.xlsx-DESEQ_D0_VS_D1-gene_short_name
Caption: Dataset S6-(2)

Genes (443): FOSL1, TMEM161A, MOG, FLYWCH2, EGR3, RHOB, STAT2, IER5, EIF3E, TMEM79, ZFP36L1, ANXA2, CMTR1, MRPS23, PLAUR, DLG2, ESRRA, AHCYL2, DDAH2, PLPP3, DUSP6, CRYL1, PPP1CC, JUNB, RALB, SPINT2, MLF2, CBR3, SERINC1, RPL15, PPFIBP1, SOX2, ANXA1, BHLHE40, EPAS1, RPL5, TNPO2, PPDPF, DUSP1, IRF2, QTRT1, EVA1B, ID2, CCDC43, MALL, IRF6, ATP1B1, AK1, JUN, CDKN2B, RNF220, TPT1, C2, ARG1, PTGS1, ETHE1, TGM5, MFAP4, FYRD1, AREG, LETM1, ZFP36L2, MACROD1, PPP1R15A, ATP6V0D1, ARHGEF1, UBALD2, SLC20A1, VNN2, CLTB, MXRA8, OOEP, SLC25A3, TMPRSS13, MPC1, OAF, TIMM8B, CRYAB, BSG, DPP9, BNIP3, FGFBP1, SLC25A25, GUK1, EIF4G1, TRAF2, EEF2, DNAJC30, CDKN1A, SERPINB6, DCAF16, RARA, PLXNB2, IDH1, FBLN1, NDUFA1, PIM3, CYYR1, SARAF, GPR160, GDPD2, YWHAE, GYG2, MEDAG, PARVA, UQCC4, LY6D, SAE1, MUSTN1, KRT36, CXCL11, FABP4, CAPZA2, CCL2, UBP1, GBP4, TICAM1, MT-CO1, STAP2, SLCO4A1, PKM, HDGF, RBBP7, SDS, BLVRB, CCL5, NDUFA3, PSAT1, FDXR, HBEGF, RPL13A, CYP26A1, TIAL1, ACP3, LAMP1, MCM5, KRT6B, CKB, ACAA1, TOM1L2, NUDT21, SLC67A1, EEF1A1, FBP2, MRPL45, SIAH2, PSMC5, NPM1, FABP5, G6PD, PCMT1, KRT14, ZYX, GLUD1, CSNK2A2, AGPS, EIF3J, GGCT, GRIP2, APOBEC3A, PPIF, CSRNP1, AGPAT2, TUFM, SFRP1, EGR2, NCOA4, SPRR3, MT-CO3, CSKMT, CYP1A1, FOS, ANP32B, BLOC1S5, ACTB, PBXIP1, DARS1, ARID4B, ETFB, IER2, MT-ND5, PDLIM7, PPARG, COL14A1, WARS1, TSLIG3B, RGS1, SDHB, POLE3, OSGIN1, PRSS27, CLDN3, LYPD3, GK, SPARC, SLC5A8, CLIC1, PER1, RPLP1, COL3A1, ADORA2B, SOCS3, SLC25A1, TSTD1, CARNS1, IGFBP2, ANG, LMNA, CDS1, SH3BGRL3, SLC44A1, SEMA3B, ATG4D, IGFBP6, RPL30, HNRNPK, KCNK5, TCP1, PEX14, AQP6, LDHB, CAV1, POLA1, KLF6, TSKU, OXA1L, MMP2, ETS2, RCAN1, RIGI, CXCL8, TUBB6, EXOSC7, PSMB10, TSFM, DIABLO, CCDC6, RAB7A, TMEM214, CYB5B, KRT15, MYC, AOX1, TTLL10, CTNNB1, MAGIX, PRICKLE3, SERPINB2, ID1, SACK1C, KLF10, SERTAD1, UBIAD1, WNT5A, MUC1, STK17B, NDUFB11, RNF213, SOD2, VDAC2, CCL8, AHCY, ADAM15, PRR5L, SLC25A34, RPL7, RPL24, CMBL, ERMP1, ATP5F1A, EEF1B2, SULT1A1, TGM2, SACK1B, ESRP1, CTSK, CHP1, MAP3K4, APEH, ERO1A, ZFP36, GDI2, NUCLEOLIN, ELF5, ANXA5, IGFBP3, GJB6, SPINK5, PNRC1, ACTG1, MBD2, CRNN, CLDN1, PLEKHO1, ENTPD4, PDIA4, DENND10, PAICS, LYPD2, MYD88, TPM4, ARHGDIG, ZWILCH, A2M, RNF10, TSPO, BTG2, RND3, SERP1, THAP4, MISP, GNL3, COL6A2, CDCA7, F2RL1, CHI3L2, CLDN7, PRLR, VIM, TUBA4A, GRN, CCDC80, PHGDH, FAU, APOD, PDHX, TINAGL1, TMEM165, MYO19, SERTAD3, COXFA4L2, TOB2, CHD1L, SFN, SLC1A1, ARRDC3, COPB2, CD109, MCM4, NACA, JCHAIN, DUSP7, EGR1, STXBP5, OVOL1, NUP93, NUMB, TRIB1, MAST4, IER3, UBA7, PSORS1C2, SLC25A33, UFC1, EIF3D, NAA20, IGLL1, AP2M1, TOB1, GGH, MAOA, COL1A2, CNOT12, MRPL14, UQCR10, ARLN, BARX1, SPHK2, MKNK2, ERRFI1, CXCL6, ADAMTSL4, MRPL2, TAGLN2, KLF4, ATIC, MYL6B, UGT1A1, MCM7, FOSB, CD9, CHMP2A, HMGB1, SUGT1, STAT3, NPEPPS, TXNIP, COL7A1, KPNA2, EIF1, MNMIP1, HSPB8, CLDN4, CCN1, BTF3L4, PRR13, ATP6V1F, KRT5, PARP9, NDUFB3, CCL21, ZC3H14, PERP, DSC2, RAP2B, TCAF2, TRIM28, DNAJC3, PSMD1, NR4A1, IQGAP1, IL36B, CAMK1, IL19, TXNL4A, BTBD6, COL5A2, TP63, AMD1, ATF3, LGALS1, TTC38, EVL, HSP90B1, LCAT, ZNF185, MCL1, ASCC2, RSRC2, CHCHD10, PPP2R5C, EFNB1, BCAS1, P4HB, FMO5, COL1A1, RHOC, NR2F1, PTPRCAP, A2ML1, GAPDH, ATP6V1B1, FPGS
Column: 41598_2018_37397_MOESM14_ESM.xlsx-DESEQ_D0_VS_D3-gene_short_name
Caption: Dataset S6-(2)

Paper: PMC6345883 (part 14 of 17)
